Source: Rummagene, which extracts columns of genes from supplementary tables. Genes are given as human symbols even where the study used another organism, and not in the table's order.

Genes (6): PRRC2A, TLK1, MCM8, FNDC4, ZNF346, BRSK1
Column: 12905_2023_Article_2865.nxml-Table_2-Gene

Paper: PMC10840145
